Source: Rummagene, which extracts columns of genes from supplementary tables. Genes are given as human symbols even where the study used another organism, and not in the table's order.

Genes (5): LTBP4 GC ACTN3 SPP1 CD40
Column: 415_2022_Article_11133.nxml--Parameter

Paper: PMC9363325
